Gene lists read by software from the paper's tables and supplementary files (Rummagene). Names were converted to human gene symbols, whatever the organism studied; row order is not kept.

Genes (10): PTEN, TBX3, TTN, CDH1, RUNX1, TM9SF4, GATA3, TP53, MAP3K1, YTHDF2
Column: 41598_2021_Article_583.nxml--BRCA
Caption: We also performed conservation enrichment analysis with a phyloP score cutoff of **5**  Top ten genes with multiple high phyloP scores (> 5) in somatic CDS indelsCDS not overlap with TFBSRFX7CLTCL1RBBP6CHD9NEDD4RERECARD11HYDINTMCC1DNAJC28

Genes (10): PTEN, EPHB3, PLCE1, MAP3K1, ADCYAP1R1, TM9SF2, TTN, PDE11A, PIK3CA, PIK3R1
Column: 41598_2021_Article_583.nxml--LUAD

Genes (10): TP53, GARIN2, PABPC1, HAVCR1, EPHB6, ACIN1, MUC5B, ZFHX4, ZAN, PABPC3
Column: 41598_2021_Article_583.nxml--BRCA_LUAD

Genes (10): TAPT1, TAF2, EGFR, MEAF6, TP53, APC, DOCK5, PCDH9, TUBB8B, STK11
Column: 41598_2021_Article_583.nxml--Germline

Genes (10): CNOT1, PSEN2, RPL5, DHX9, KCNH7, ADGRL3, ATP2B1, CDH8, LRFN5, COG2
Column: 41598_2021_Article_583.nxml--Unnamed_3

Genes (10): SPON1, ZNF730, LZTR1, GMNC, SRRM3, GJB7, CDK8, OR5AU1, ZEB2, DBX1
Column: 41598_2021_Article_583.nxml--Unnamed_4

Genes (10): HYDIN, DNAJC28, CLTCL1, RFX7, RBBP6, RERE, CARD11, NEDD4, CHD9, TMCC1
Column: 41598_2021_Article_583.nxml--Unnamed_5

Paper: PMC8551294
